Paper: PMC6704073
Source: Rummagene, which extracts columns of genes from supplementary tables. Genes are given as human symbols even where the study used another organism, and not in the table's order.

Column: 41398_2019_539_MOESM1_ESM.docx-0-TaqMan_probes_used_to_validate_RNA-sequencing_expression
Caption: using quantitative polymerase chain reaction (qPCR) experiments on several immune/glucocorticoid related genes (Fig. S1, **B-J**)  Supplemental Information
Genes (8): GPR88, OR6C75, MDK, IFIT1B, LEFTY1, OR1N2, GHSR, CCL25

Column: 41398_2019_539_MOESM3_ESM.xlsx-Table_S6-Supplemental_Table_6_Dexamethasone_stimulatation_on_glucocorticoid_regulatory_genes_for_PTSD-_and_PTSD_participants
Caption: with PTSD (PTSD+; n = 10) and without PTSD (PTSD−; n = 10) (Table **S1**)  Supplemental Tables 1-7
Genes (75): KRT14, TP53, MAPK9, JUN, POMC, STAT5A, KRT17, STAT1, SPI1, PRKACB, NCOA1, SMARCD1, GATA3, FOS, VIPR1, HDAC1, SMARCC1, MMP1, MAPK14, CSF2, SGK1, SUMO2, PRKACG, FKBP4, CREB1, NR3C1, PPP5C, HDAC2, PRKACA, SFN, CDK5, TBP, MAPK10, HSP90AA1, MAPK3, MAPK8, PCK2, TSG101, NFKB1, PBX1, CDK5R1, IL5, STAT5B, NR1I3, RELA, YWHAH, SELE, NCOA2, FGG, SMARCA4, ICAM1, MAPK1, CDKN1A, IL13, AKT1, NFATC1, IL6, BAX, CSN2, KRT5, MDM2, IL2, CGA, IL4, EP300, SMARCC2, IFNG, AFP, FKBP5, TBX21, POU2F1, BGLAP, MAPK11, GSK3B, IRF1
